Paper: PMC11869950
Source: Rummagene, which extracts columns of genes from supplementary tables. Genes are given as human symbols even where the study used another organism, and not in the table's order.

Column: BLOODA_ADV-2024-014002-mmc1.pdf-3-FL_type
Genes (12): CREBBP EP300 EZH2 FOXO1 H1-4 IRF8 KMT2D MAP2K1 SOCS1 STAT6 TNFAIP3 TNFRSF14

Column: BLOODA_ADV-2024-014002-mmc2.xlsx-Sheet1-Gene_refGene
Genes (1738): AAK1 AASDH ABCA1 ABCA3 ABCA5 ABCA7 ABCB6 ABCB8 ABCC10 ABCD1 ABCG1 ABHD12 ABI1 ABR ACAA1 ACACB ACAN ACAP3 ACD ACMSD ACOT7 ACSF2 ACSL5 ACY3 ADA ADAM17 ADAMTS10 ADAMTS17 ADAMTS18 ADAMTS4 ADAMTS5 ADAMTSL1 ADAMTSL4 ADAT3 ADCY1 ADCY3 ADCY5 ADCY9 ADD1 ADH5 ADNP2 ADORA2A ADSS2 AFG3L2 AFTPH AGAP2 AGAP3 AGBL2 AGPS AGRN AHDC1 AIFM3 AIM2 AIMP2 AKAP11 AKAP8 AKR1B1 ALDH8A1 ALG12 ALG8 ALKBH5 ALKBH6 ALKBH7 ALMS1 ALOX12B ALPK1 ALS2 ALX3 AMFR AMOT AMPD1 ANGPT1 ANGPTL4 ANK1 ANK2 ANKAR ANKMY2 ANKRD10 ANKRD13B ANKRD39 ANKRD50 ANKS3 ANPEP AOC3 AP1B1 AP1S3 AP3D1 AP4M1 APC APC2 APLP1 APOB APOE APOF APOL3 APOL5 AQP11 AQP3 ARAP1 ARAP2 ARHGAP23 ARHGAP29 ARHGAP4 ARHGAP6 ARHGDIA ARHGEF10 ARHGEF10L ARHGEF11 ARID1A ARID3A ARID3B ARL4D ARL6IP6 ARMC6 ARMH1 ARRDC4 ASAH1 ASAP1 ASB6 ASB9 ASTE1 ASXL1 ASXL3 ATAD5 ATF7IP2 ATG2A ATG9A ATL3 ATM ATP13A1 ATP13A2 ATP1A3 ATP2A3 ATP2C2 ATP6V1B2 ATP7B ATP8A2 ATP8B1 ATRX ATXN2 ATXN2L AUP1 AURKB AUTS2 AXIN1 AZU1 B3GALNT2 B3GNT4 BAG3 BAHCC1 BAIAP3 BAZ2A BAZ2B BBS2 BCAS3 BCL2L13 BCL7A BCL7C BCL9 BDP1 BGLAP BICD2 BID BIRC6 BLTP1 BMP1 BNIP5 BOC BRD9 BRF1 BRPF1 BRSK1 BRWD1 BTG1 BTN3A3 BUD13 C12orf76 C14orf132 C19orf47 C1orf162 C1orf167 C2 C21orf91 C2orf69 C2orf81 C3 C3orf62 C9orf57 CACNA1E CACNA1F CACNA1G CACNA1H CACNB1 CAD CALHM2 CAMK2G CAMKK2 CAPN13 CAPN14 CAPS2 CARD8 CASC3 CASKIN1 CASKIN2 CASP10 CASZ1 CATSPER1 CBFA2T3 CBX2 CBX6 CC2D2A CCDC102A CCDC116 CCDC142 CCDC33 CCDC57 CCDC60 CCDC78 CCDC85A CCDC85C CCKBR CCL20 CCM2 CCND3 CCNG2 CCNQ CCRL2 CD163L1 CD27 CD6 CDAN1 CDC34 CDCA7L CDH18 CDH24 CDH8 CDIPT CDK4 CDK8 CDKN1B CDKN2C CDR2L CEBPB CEBPE CELSR1 CELSR2 CELSR3 CENPB CENPT CENPV CEP250 CEP350 CEP97 CFAP96 CFP CHAT CHD3 CHD4 CHD7 CHLSN CHMP1A CHPF2 CHRNE CHST12 CHSY1 CHTF18 CIITA CILP2 CIP2A CIZ1 CLEC4D CLIP1 CLMN CLN5 CLP1 CLPP CLPTM1 CLSPN CLSTN3 CLYBL CMAS CMYA5 CNNM4 CNOT10 CNOT3 CNTNAP2 CNTNAP5 CNTROB COASY COBL COG2 COL11A2 COL16A1 COL18A1 COL1A1 COL1A2 COL23A1 COL27A1 COL4A2 COL5A1 COL5A3 COL6A1 COL6A3 COL7A1 COL9A2 COMMD2 COPS7A COPS7B COQ10B CPEB2 CPLANE1 CPNE5 CPNE8 CPS1 CPT1A CR2 CRB2 CREB5 CREBZF CRMP1 CRYBB1 CSE1L CSF1R CSF3R CSMD1 CTBS CTNNA1 CTSB CTSC CUBN CUX1 CUZD1 CX3CL1 CYC1 CYFIP1 CYP20A1 CYP27C1 CYP2W1 CYP39A1 CYP4F12 CYSLTR1 D2HGDH DAAM1 DAPK1 DBH DCAF7 DCTN5 DDR2 DDX10 DDX27 DDX31 DDX4 DDX55 DDX59 DEDD DEF6 DEF8 DEMA1 DENND1A DENND2C DENND3 DENND4A DEPDC1 DEPP1 DGCR8 DGKZ DHODH DHX33 DIAPH2 DIDO1 DIP2A DIP2B DISC1 DISP2 DLEC1 DLG2 DLX1 DLX4 DMD DMKN DMRT2 DMXL1 DNAAF8 DNAH1 DNAH11 DNAH12 DNAH17 DNAH3 DNAH5 DNAH6 DNAH7 DNAH8 DNAJB2 DNAJC5B DND1 DNHD1 DNMT3A DOCK1 DOCK2 DOCK4 DOCK6 DOCK8 DOP1B DOT1L DPEP2 DPH1 DPH2 DPP3 DPP8 DPP9 DPY19L3 DPYSL5 DRC2 DRC8 DRD2 DRP2 DST DTNBP1 DTX1 DUSP10 DVL1 DYNC1H1 DYNC2H1 E2F1 EARS2 EBNA1BP2 EBP ECHS1 ECT2L EED EEF1D EEFSEC EFEMP2 EGFR EGR1 EGR2 EHD2 EHD4 EID1 EIF2AK4 EIF3F EIF4ENIF1 EIF4G2 ELAPOR1 ELAPOR2 ELFN1 ELL ELP3 EMILIN1 EMILIN2 EMILIN3 EML6 ENTPD6 ENTREP3 EP300 EP400 EPHA1 EPHA8 EPHB1 EPHB6 EPN1 EPOR EPPK1 EPRS1 EPS8L3 ERAP1 ERCC6 ERI2 ERN2 ETAA1 ETS1 ETV4 EVC EVI5 EVPL EXT2 EXTL3 EYA1 EZH2 F12 FADS1 FAM120A FAM120AOS FAM135B FAM13B FAM163A FAM168A FAM171A2 FAM174A FAM184A FAM184B FARP1 FASN FASTK FASTKD4 FAT1 FAT3 FBL FBRS FBXL12 FBXL13 FBXL18 FBXO17 FBXO41 FBXO44 FBXW5 FCGBP FCHO1 FCN2 FCRL5 FDXR FERMT3 FEZ2 FFAR2 FGD4 FGFRL1 FGL2 FHDC1 FIGNL1 FIGNL2 FILIP1L FKBP10 FKTN FLNA FLNB FLNC FLT1 FLT3 FN1 FNDC1 FOXK1 FOXP4 FOXRED2 FRMD1 FRMPD1 FRMPD3 FRS2 FSD1 FST FSTL4 FXR2 FXYD5 FYN FZD3 G0S2 GAB4 GABRR2 GADD45G GALNT10 GALNT8 GANAB GARIN1B GARRE1 GAS2L2 GATAD2A GBF1 GCDH GCM1 GCNT3 GDF15 GDF9 GDPD5 GEN1 GFM2 GFPT2 GGA3 GGT7 GIGYF1 GIMAP1 GIMAP7 GIT2 GLDN GLE1 GLIS1 GLIS2 GLP1R GLUD1 GMEB2 GNA13 GNAO1 GNAS GNB3 GNL2 GNL3L GOLGA4 GPC6 GPKOW GPN3 GPR108 GPR132 GPR152 GPR158 GPR31 GPRIN1 GRAP2 GRB10 GRB2 GRID1 GRIK1 GRIN2A GRIN3B GRIP2 GRM1 GRM4 GSDMD GSN GSTCD GSTM3 GTPBP6 GUCA1A H1-2 H2BC17 H2BC9 H3C2 H4C5 H6PD HADHA HAGHL HAPLN4 HCFC1 HCFC1R1 HCN4 HDAC11 HDAC2 HDAC7 HDAC9 HDLBP HEATR1 HEATR5B HECTD3 HECW1 HELLS HERC2 HERC4 HERC5 HERC6 HEXA HEXIM2 HGS HGSNAT HIC1 HIRA HIVEP3 HLA-DPB1 HMCN2 HNRNPC HNRNPK HNRNPM HOXA1 HOXA3 HOXA7 HOXD4 HPN HR HRG HROB HS3ST3B1 HSD17B6 HSP90AA1 HSPA4L HSPA5 HSPD1 HSPG2 HTT HUWE1 HYAL3 IARS2 IBTK ICAM3 IFFO1 IFFO2 IFT172 IGDCC3 IGF2BP1 IGF2R IGFALS IGFBP6 IGHMBP2 IGSF10 IGSF9 IGSF9B IKBKE IL13 IL17RC IL17RE IL1R2 IL20RA IL21R IL4R IL6 ILF3 IMP3 IMP4 INCENP INO80B INSM1 INSR INTS1 INTS2 INTS3 INTS5 IPO7 IQCK IQCN IQSEC1 IQSEC2 IQSEC3 IRAK1 IRF2 IRF3 IRF8 IRF9 IRS1 IRS2 IRS4 ITGA3 ITGAD ITGAV ITGB2 ITGB4 ITIH4 ITPA ITPR1 IWS1 JAGN1 JARID2 JMJD4 KAT5 KATNB1 KAZALD1 KBTBD11 KBTBD2 KCNA2 KCND1 KCNH2 KCNK10 KCNK5 KCNMB3 KCNN3 KCNQ1 KCNQ5 KCNRG KCTD13 KCTD21 KDM4B KHK KIAA0319L KIAA1549 KIF19 KIF21B KIF26B KIF4A KIF4B KLC3 KLF15 KLHDC9 KLHL1 KLHL10 KLHL11 KLHL14 KLHL24 KLHL25 KLHL29 KLHL4 KLHL6 KLK3 KLKB1 KLRG2 KMT2C KMT2D KNDC1 KPNA4 KRABD3 KRT38 KRT7 KRT74 KRT78 KRT8 KSR1 L1CAM LAD1 LAMA2 LAMA3 LAMA5 LAMB2 LAMP1 LAMP3 LANCL1 LAP3 LARP4B LAS1L LAT2 LATS2 LCA5L LCLAT1 LCMT2 LDB2 LDOC1 LENG1 LENG9 LEPR LETMD1 LGALS1 LGR6 LIG1 LIMD2 LIME1 LIMK1 LIMS2 LINS1 LIPE LLGL2 LMAN1L LMCD1 LMF2 LMO2 LMTK1 LNP1 LNX1 LONP2 LONRF3 LPAR5 LPCAT1 LPCAT4 LRCH4 LRP1 LRP5 LRRC28 LRRC43 LRRC52 LRRC59 LRRC8C LRRIQ1 LRRIQ4 LRRK2 LRRN1 LRRN3 LRTOMT LSS LTBP1 LTBP2 LTK LXN MAB21L4 MACROD1 MACROH2A1 MAD1L1 MADD MAEL MAG MAGEC1 MAMLD1 MAN2B2 MAN2C1 MAP1A MAP1LC3B MAP2 MAP3K10 MAP3K6 MAP3K9 MAP4K2 MAP7D1 MAPK11 MAPK8IP1 MAPK8IP2 MAPKAPK2 MARCHF10 MARCHF3 MARCHF8 MARK2 MARK3 MAST1 MAZ MBD4 MBNL3 MBTPS1 MCF2 MCF2L MCF2L2 MCM4 MCOLN1 MCOLN3 MED13 MED14 MED15 MED16 MED17 MED25 MED31 MEGF6 MEIS2 METAP1 METTL1 MEX3A MFHAS1 MFN2 MGAT3 MGAT4B MIB2 MICAL2 MID1 MIER2 MIOS MKNK2 MKRN1 MKS1 MLH3 MLLT3 MLXIP MLYCD MMP17 MMP9 MMRN2 MN1 MOXD1 MPDZ MPG MPHOSPH6 MPP2 MRGPRF MRPL28 MRPL36 MRPL37 MRPL49 MRPS16 MSH2 MSMP MSRA MST1R MTCP1 MTFR1 MTMR3 MTMR7 MTO1 MTOR MTRES1 MTRF1 MTRFR MTUS1 MTUS2 MUC16 MUC17 MUC4 MUC5AC MVD MX2 MXD3 MYBPC2 MYBPC3 MYH10 MYL3 MYO15A MYO18A MYO1E MYO3A MYO5C MYO7A MYO7B MYO9A NACA NAGK NAGPA NAV2 NBAS NBEAL1 NBEAL2 NCAPG2 NCAPH2 NCDN NCEH1 NCKAP5L NCOR2 NDOR1 NDST1 NDUFA13 NDUFB7 NEB NEBL NECAP2 NEDD1 NEDD4 NEFH NEIL2 NES NEURL4 NF1 NF2 NFATC1 NFE2L3 NFKBIE NGEF NHSL2 NIPAL4 NIPSNAP1 NKAP NKPD1 NLGN2 NLGN3 NLRC5 NLRP1 NLRP11 NLRX1 NOC2L NOL3 NOP14 NOP2 NOTCH1 NOTCH2 NOTCH3 NPAS3 NPAT NPHP4 NPL NPM3 NPNT NPTX1 NR4A1 NR5A1 NRARP NRCAM NRF1 NRIP1 NT5DC2 NTNG1 NTRK2 NUCB1 NUDT16 NUDT5 NUMA1 NUP160 NUP205 NUP210 NYX OBSCN ODAD1 ODAD3 OGFOD1 OGT OLFM2 OPN1SW OR1D2 OR1F1 OR5P3 OSBPL9 OSGIN2 OVCH1 OVOL1 OXR1 PABPC1L PACS1 PACSIN2 PADI1 PALLD PALS1 PANK2 PANK4 PAPOLB PAPSS1 PARD3 PARP10 PARP8 PARVA PASK PAX1 PAX8 PCBD1 PCDHB2 PCDHGA10 PCDHGA4 PCDHGA8 PCDHGA9 PCDHGB5 PCDHGB7 PCK1 PCLO PCNT PCP2 PCSK4 PCSK9 PCYOX1 PDCL PDE6B PDF PDIA2 PDIA4 PDK2 PDLIM2 PDP1 PDSS1 PDXK PDZD2 PDZD4 PDZD7 PDZRN3 PEDS1 PELI3 PELO PER3 PEX10 PEX6 PFKL PGD PHACTR1 PHIP PHKA1 PHLPP1 PHLPP2 PHPT1 PIGQ PIGR PIGV PIK3CD PIK3R1 PIK3R2 PIK3R6 PIM1 PINX1 PIP4K2C PIP5KL1 PISD PJA1 PKD1L2 PKHD1 PKLR PLA2G6 PLCG1 PLCH2 PLCL2 PLCXD2 PLD3 PLEKHG4 PLEKHG7 PLEKHH1 PLEKHJ1 PLIN3 PLSCR3 PLXNA2 PLXNA4 PLXNB1 PLXNB3 PLXND1 PM20D2 PMM1 PNLDC1 PNMA1 PNMA2 PNPLA7 POFUT2 POLA1 POLD1 POLD4 POLE POLQ POLR1G POLR3E POMGNT1 POPDC2 PPARGC1B PPDPF PPHLN1 PPIC PPL PPM1M PPP1R13L PPP1R15A PPP1R2C PPP1R3G PPP1R9B PPP2R2B PPRC1 PQBP1 PRAMEF12 PRDM15 PRDM4 PRELP PREPL PREX1 PRKCB PRKCD PRKCH PRKCSH PRL PRMT2 PRMT2IP PROM2 PRPF8 PRR12 PRR18 PRR22 PRRT3 PRRX1 PRSS21 PRSS23 PRTG PRUNE2 PSD PSD4 PTBP2 PTCH2 PTGES2 PTGS2 PTK2 PTK7 PTPN14 PTPRN PTPRS PURA PUS10 PUS7L PXN PYGB PYGO2 QSOX2 QTGAL QTMAN R3HDM1 RAB11B RAB1A RAB34 RAB35 RAB3D RAD9A RADIL RAI1 RALGAPA2 RALGAPB RALGDS RANBP10 RANBP17 RANBP6 RARA RASAL3 RASGRF1 RBCK1 RBL2 RBM10 RBM23 RBM33 RBM41 RBM5 RECQL4 REM2 RFC5 RFX3 RFX7 RGS12 RGS14 RGS20 RHO RIBC1 RICTOR RIF1 RILP RIMBP2 RIMS1 RIN1 RIPK1 RLN3 RNASE7 RNF128 RNF14 RNF151 RNF222 RNF31 RNGTT ROBO3 ROBO4 RORC RPAP1 RPGR RPGRIP1 RPL13A RPL31 RPL7A RPN1 RPS2 RPS6KA4 RPS6KL1 RPUSD3 RREB1 RSAD2 RSBN1L RSL1D1 RSPO4 RTEL1 RTKN2 RTN2 RUFY3 RXFP4 RXRB RXRG RYR2 S1PR2 SAGE1 SAMD7 SANBR SARS2 SASH1 SAXO6 SBF1 SBK1 SBNO2 SCARA3 SCARF1 SCARF2 SCFD2 SCMH1 SCN1B SCN4A SCN9A SCNN1D SCO2 SCRIB SCRN2 SDF4 SDHAF1 SDK2 SDSL SEBOX SEC24B SEC24D SEC61A2 SEC63 SEL1L3 SEMA3G SEMA4D SEMA4F SEMA5A SEMA6B SERAC1 SESN2 SETD1B SETD2 SETD7 SF3B3 SFI1 SGK1 SGK2 SGSM2 SH2B3 SH3BP1 SH3BP2 SH3D19 SH3GL1 SH3GLB2 SH3KBP1 SH3RF3 SHANK1 SHANK2 SHISAL2A SIAE SIK3 SIM2 SIN3A SIPA1L3 SIRT4 SIVA1 SIX4 SKA3 SKI SLC10A7 SLC12A7 SLC13A5 SLC14A2 SLC15A4 SLC16A11 SLC16A13 SLC16A3 SLC17A9 SLC1A1 SLC1A5 SLC22A12 SLC22A17 SLC22A7 SLC25A25 SLC25A34 SLC25A35 SLC25A44 SLC27A2 SLC29A2 SLC2A1 SLC2A12 SLC2A9 SLC30A3 SLC33A2 SLC35B4 SLC38A10 SLC39A14 SLC41A1 SLC44A2 SLC46A1 SLC47A1 SLC49A3 SLC4A11 SLC4A2 SLC5A6 SLC66A1 SLC67A1 SLC6A4 SLC6A5 SLC7A10 SLC7A11 SLC7A3 SLC9A1 SLC9A5 SLCO4A1 SLCO5A1 SLFN5 SLFNL1 SLITRK5 SLU7 SMAD1 SMAD6 SMARCA1 SMARCA4 SMARCAD1 SMC1A SMC3 SMCHD1 SMG6 SMO SMTNL1 SNIP1 SNRNP200 SNRNP70 SNX32 SNX7 SOCS1 SON SORL1 SORT1 SPACDR SPATS2L SPEN SPG11 SPIB SPNS2 SPOCD1 SPOCK1 SPPL2B SPRED2 SPRYD4 SPSB2 SPTBN2 SPTBN4 SPTBN5 SPTLC1 SRGAP3 SRMS SRRM2 SSRP1 ST6GALNAC3 ST8SIA5 STAT1 STEAP3 STK10 STK11IP STOML2 STOX1 STRADA STRBP STX12 STXBP5L SUGT1 SULT1B1 SUV39H1 SYCP1 SYDE1 SYMPK SYN2 SYN3 SYNJ1 SYTL2 TACC2 TACC3 TAF1 TAF10 TAF1L TAOK2 TAP1 TARBP1 TBC1D10B TBC1D2 TBC1D25 TBCD TBKBP1 TBX10 TBX6 TBXA2R TCF7 TCF7L1 TCTN3 TDG TECPR1 TECTB TEKTL1 TENT5A TERF2IP TERT TES TET1 TEX19 TEX264 TEX9 TFAP2E TFCP2 TGFB1I1 TGOLN2 THADA THBS1 THBS2 THNSL1 THOP1 THUMPD3 TIAM1 TIAM2 TICAM1 TIMELESS TIMM13 TIMP1 TJP2 TJP3 TKTL1 TLR3 TLR8 TLR9 TM9SF4 TMC4 TMC8 TMEM108 TMEM116 TMEM121B TMEM132A TMEM184A TMEM232 TMEM87B TMEM8B TMOD2 TMPRSS2 TMPRSS5 TNFAIP2 TNFRSF14 TNFSF15 TNIK TNK1 TNKS TNN TNPO2 TNPO3 TNR TNS3 TNXB TOB2 TOLLIP TOP3A TPBG TPO TPX2 TRADD TRANK1 TREM2 TRERF1 TRIB1 TRIM21 TRIM23 TRIM3 TRIM33 TRIM52 TRIM54 TRIM58 TRIM66 TRIM7 TRIO TRMT2A TRMT61B TROAP TRPM2 TRRAP TSC22D2 TSGA10 TSHZ3 TSLIG3A TSPAN9 TSSK6 TTC21A TTC27 TTC39A TTC39C TTLL11 TTLL12 TTN TUBG2 TUBGCP6 TULP3 TUSC2 TXNDC11 TXNDC2 TYK2 TYR TYSND1 UBAC2 UBAP1 UBE2G2 UBE2J1 UBE2Q2 UBP1 UBXN11 UBXN4 UCN3 UGGT2 UGT1A1 UNC13B UNC13C UNC5CL UNK UQCRC1 URB1 USP11 USP19 USP4 USP42 USP51 VARS1 VCAN VGLL2 VGLL4 VIL1 VPS13B VPS13D VPS25 VPS37B VPS37D VRK2 VSIG10 VSIG2 VSIG4 VWDE WAC WDR47 WDR62 WDR90 WIPI2 WNK2 WNK3 WNT10A WNT5A WSB2 WSCD2 WT1 WWP2 XDH XKR9 XRRA1 YARS1 YTHDC2 YTHDF1 ZACN ZBTB38 ZBTB47 ZC3H12B ZC3H12D ZC3H14 ZC3H4 ZC3HAV1 ZDBF2 ZDHHC14 ZDHHC21 ZDHHC23 ZDHHC8 ZFP36L1 ZFP90 ZFR ZFR2 ZFYVE9 ZIC2 ZKSCAN3 ZMIZ1 ZMYND10 ZMYND8 ZNF14 ZNF142 ZNF157 ZNF180 ZNF205 ZNF211 ZNF225 ZNF235 ZNF236 ZNF26 ZNF281 ZNF292 ZNF324B ZNF333 ZNF337 ZNF362 ZNF404 ZNF407 ZNF41 ZNF414 ZNF43 ZNF469 ZNF484 ZNF486 ZNF496 ZNF500 ZNF516 ZNF517 ZNF547 ZNF556 ZNF571 ZNF574 ZNF580 ZNF628 ZNF652 ZNF672 ZNF680 ZNF682 ZNF703 ZNF704 ZNF707 ZNF71 ZNF718 ZNF721 ZNF746 ZNF76 ZNF773 ZNF784 ZNF793 ZNF804A ZNF831 ZNF839 ZNFX1 ZNHIT2 ZNRF3 ZSCAN21 ZSWIM4 ZW10 ZYG11A
